Paper: PMC4737136
Source: Rummagene, which extracts columns of genes from supplementary tables. Genes are given as human symbols even where the study used another organism, and not in the table's order.

Column: supp_gkv1074_nar-01841-a-2015-File008.xlsx-Sheet1-Unnamed_2
Caption: SUPPLEMENTARY DATA
Genes (1330): AACS, AASS, ABAT, ABCA2, ABCA5, ABCB1, ABCB10, ABCB6, ABCD3, ABHD12, ABHD2, ABHD6, ABR, ACAA2, ACAD11, ACADSB, ACOT4, ACSL3, ACSL6, ACTN1, ACTR2, ADA, ADAM11, ADAM23, ADCY1, ADCY7, ADK, ADORA2B, AFAP1L2, AFF1, AFF4, AFG3L2, AIFM2, AKAP12, AKAP7, AKR1C3, AKR7A2, AKT1, ALDH2, ALMS1, ALOX12, ALOX5, AMH, AMIGO2, AMMECR1, AMN1, AMOTL1, AMPD3, AMPH, ANGPT2, ANK2, ANKHD1, ANKRD1, ANKRD10, ANKRD13D, ANKRD16, ANKRD20A1, ANKRD26, ANKRD39, ANKRD44, ANKRD6, ANTXR1, ANXA4, AP1S2, AP3B2, AP4M1, APEH, APOBEC3G, APOLD1, AQP11, AQP3, ARF6, ARFGAP3, ARFGEF2, ARG2, ARHGAP12, ARHGAP26, ARHGEF4, ARIH1, ARL14, ARL4C, ARL6, ARMC10, ARMC8, ARMCX1, ASCC3, ASGR1, ASH2L, ASL, ASPH, ASS1, ASTN1, ATG10, ATOH8, ATP11B, ATP23, ATP5PF, ATP6V0E2, ATP6V1G2, ATP8A2, ATP9A, ATPAF2, ATXN1, ATXN10, ATXN7L1, B3GALNT1, B3GALNT2, B3GAT2, B4GALNT1, BAALC, BBS2, BBS7, BICD1, BIK, BIRC3, BIVM, BLOC1S2, BLVRB, BMAL2, BMERB1, BMP7, BMP8A, BNC1, BNIP3, BOK, BPGM, BPTF, BRAF, BRCC3, BRI3BP, BRSK2, BRWD1, BTG2, BTN1A1, BTN2A2, BTNL9, BTRC, C11orf52, C17orf67, C1QL1, C1R, C9orf72, CALCB, CALD1, CAMK2B, CAMK4, CAMSAP1, CAND1, CAND2, CAP2, CAT, CBR4, CBS, CBX1, CBX5, CCDC34, CCDC50, CCDC69, CCDC74B, CCDC82, CCDC85B, CCDC89, CCDC91, CCL2, CCL20, CCL7, CCN2, CCNA1, CCNF, CCNY, CD59, CD83, CD9, CDC42, CDC42BPA, CDC42BPG, CDC42EP3, CDH1, CDH13, CDH3, CDKL3, CDKN2D, CEACAM1, CEBPD, CENPI, CEP78, CERK, CERT1, CETN2, CFAP184, CFAP410, CGN, CGNL1, CH25H, CHAF1B, CHD1L, CHML, CHORDC1, CHRNA9, CHRNB1, CHST1, CHST2, CHST3, CHST6, CHST7, CHSY1, CKAP2L, CLCN4, CLDN3, CLIP4, CLMB, CLMN, CLSPN, CLU, CLUL1, CMBL, CNOT6L, CNPY1, CNTN1, CNTNAP2, COL14A1, COL1A1, COL4A6, COL5A1, COL6A1, COL6A2, COL8A1, COL9A3, COMMD10, COMTD1, COPG2, COPS7A, COPS8, CORO2A, CPD, CPEB1, CPEB3, CPSF6, CPT1A, CPT1C, CPXM1, CRABP1, CRABP2, CRELD2, CRLF1, CRLF3, CRTAC1, CSNK1E, CSNK1G1, CSTB, CTSS, CUL4B, CXADR, CXCL1, CXCL10, CXCL12, CXCL2, CXCL3, CXCL5, CXCL6, CXorf38, CYFIP2, CYP24A1, CYP39A1, CYRIA, CYS1, DALRD3, DCBLD1, DCK, DCXR, DDHD1, DDHD2, DDR1, DEAF1, DENND10, DENND1A, DEPDC1B, DEPDC5, DERL1, DGKA, DIAPH2, DIP2C, DIPK1B, DIRAS2, DIS3, DIXDC1, DKK3, DLGAP1, DLL1, DLX1, DLX6, DMRT1, DMRT2, DMRTC1, DMXL2, DNAI3, DNAJC10, DNAJC3, DNASE1L2, DNER, DNM1L, DNM3, DNMT1, DNMT3B, DNPEP, DOCK1, DOCK11, DOCK9, DPYD, DPYSL4, DRD1, DSE, DSP, DTX4, DUSP6, DYNLL1, DYNLT2, DYRK2, DZIP1L, ECEL1, EDEM1, EDNRA, EEA1, EFNB3, EGLN3, EGR1, EGR3, EHMT1, EID2B, EIF4E3, ELAPOR2, ELK4, ELL3, ELOVL6, EMP1, EN1, ENC1, ENO2, ENOPH1, ENTPD1, EPB41, EPHA2, EPHA7, EPS8, ERCC3, ERICH1, ERO1A, ESCO2, ESPL1, ETNK1, ETS1, ETV1, ETV4, ETV5, EVI5, EXPH5, EXTL2, EZH1, F2RL1, FADS1, FADS3, FAM110C, FAM111B, FAM120C, FAM43A, FAM50A, FANCA, FANCB, FBLN1, FBXL16, FBXL17, FBXL20, FBXO2, FBXO22, FBXO33, FBXO45, FBXO6, FBXW7, FCHO2, FER, FERRY3, FEZ1, FGD6, FGF19, FGF2, FGFRL1, FHOD3, FIBP, FLNA, FLT4, FMN2, FNBP1, FNDC1, FNDC3B, FNDC5, FNIP1, FOS, FOSL1, FOXC2, FOXE1, FOXRED2, FREM2, FRMD3, FRY, FSIP1, FTSJ1, FUNDC1, FYCO1, GABBR2, GABRB3, GALNS, GALNT5, GAN, GAP43, GARNL3, GATD1, GBP1, GBP3, GBX2, GCNT2, GDAP1, GDF15, GEM, GFPT1, GFPT2, GJB6, GK, GK5, GLCCI1, GLCE, GLDC, GNAI1, GNAS, GOLT1A, GOPC, GPC6, GPM6B, GPNMB, GPR137B, GPR137C, GPR155, GPR3, GPR39, GPR87, GPRASP1, GPRASP2, GPRASP3, GPRC5A, GPRC5B, GRAMD2B, GREM1, GSDME, GSTA4, GSTT2, GTF2H1, GTSE1, GUSB, H2AC15, H2AC16, H2AC7, H2AC8, H2AZ1, H2BC12, H2BC21, HABP4, HACL1, HAGH, HAS3, HDAC8, HECTD2, HEMK1, HERC1, HERC2, HEXIM1, HINT1, HIP1, HIVEP3, HK1, HK2, HLA-A, HLA-B, HLA-C, HLA-DPB1, HLA-DQB1, HLA-E, HLA-F, HLA-G, HMCN1, HMGB2, HMGB3, HMGCS1, HMOX1, HOOK3, HOXC10, HP1BP3, HPSE, HRH1, HS3ST1, HS6ST3, HSD11B2, HSPA12A, HSPA14, HSPA1A, HSPA2, HSPB8, HTRA2, HUNK, ICA1L, ICAM1, ID1, ID3, IDH2, IDH3A, IDS, IER5, IER5L, IFI30, IFI35, IFIT1, IFIT5, IFITM1, IFT140, IFT57, IFT80, IGF2, IGFBP5, IGFBP7, IL10RA, IL12A, IL17RD, IL1R1, IL20RA, IL32, IMPA2, INAVA, INHBB, INPP4B, INPP5F, INSIG1, INSR, INTS6L, INTU, IQCH, IQSEC2, IRAK1BP1, IRAK2, IRF8, ITFG1, ITGA2, ITGA4, ITGA9, ITGAE, ITGB1BP1, ITGB6, ITGB8, ITPR2, ITPR3, ITSN1, IVD, IVNS1ABP, JAK1, JAM2, JMJD6, KBTBD4, KCNG3, KCNH2, KCNK1, KCNK12, KCNQ4, KCTD1, KCTD13, KIAA0232, KIF1A, KIF1B, KIF20A, KIF21A, KIF21B, KIF3A, KIF5A, KIF5C, KISS1R, KIT, KLF10, KLF12, KLF5, KLF7, KLF9, KLHDC2, KLHL13, KLHL14, KLHL29, KLHL7, KLHL9, KLRG1, KNL1, KPNA3, KRTAP19-1, KYAT1, L3MBTL4, LAMA2, LAMA4, LAMA5, LAMB3, LARGE1, LARP4, LATS2, LAYN, LCK, LETM2, LGALS1, LGR4, LHX8, LHX9, LIF, LIMA1, LLGL1, LMBR1, LNPEP, LOX, LOXL3, LPGAT1, LPIN2, LRCH1, LRCH2, LRCH3, LRP11, LRP8, LRRC17, LRRC41, LRRC49, LRRC4B, LRRC58, LRRC8C, LRRC8E, LRRFIP1, LSS, LTBP3, LYPD3, LYRM7, LZIC, MAFB, MAGED1, MAGEE1, MAGEF1, MAGI2, MALT1, MAMDC4, MAML3, MAN1C1, MAN2A2, MAP1A, MAP3K12, MAP3K2, MAP3K8, MAP4K2, MAP6, MAP9, MAPK11, MAPK9, MAPKAPK3, MAPRE3, MARVELD3, MBD2, MBD5, MCAM, MCM7, MCOLN3, MDN1, ME2, MED11, MEGF10, MEGF11, MEGF9, MELTF, MESP1, MEST, MFAP3L, MGAT4A, MGP, MIB1, MICA, MICAL2, MICAL3, MICALL2, MIF4GD, MIPEP, MKLN1, MMD, MOCOS, MORC4, MORF4L1, MOSMO, MPG, MPHOSPH9, MSX1, MSX2, MTBP, MTHFS, MTMR4, MTMR7, MTMR9, MVP, MYH10, MYO18A, MYO5A, MYO5B, MYT1, NAGLU, NAGS, NANP, NAP1L1, NAP1L2, NAP1L3, NBEAL1, NBPF1, NCBP1, NDUFB2, NDUFS1, NECTIN4, NEK4, NEK6, NES, NETO2, NF1, NFATC1, NFATC2IP, NFE2L1, NFE2L3, NFIB, NFKBIA, NFKBIZ, NGEF, NHLH2, NID2, NIPA1, NIPBL, NLRP1, NMNAT2, NOL10, NOL9, NOTCH3, NPEPPS, NPHP3, NPHP4, NPPC, NPTX1, NQO1, NQO2, NR2C2, NR2E1, NRBP2, NRP1, NRTN, NSD1, NSD3, NSF, NT5E, NUAK1, NUDT2, NUDT21, NUP214, NUP62, NUP88, NUSAP1, OCIAD1, ODAD4, ODF2, OLFML2A, OLIG1, OLIG2, OR2A7, OSBPL8, OXCT1, P4HA2, PACSIN1, PAG1, PALLD, PALM, PALM2AKAP2, PALMD, PANX2, PAPLN, PAPOLA, PAPPA, PAQR6, PARG, PARN, PASK, PBX3, PCBD2, PCDH7, PCDH9, PCF11, PCGF3, PCID2, PCK1, PCNT, PCOLCE, PCP4L1, PCSK5, PCYT2, PDE4DIP, PDE8B, PDGFC, PDGFRL, PDIK1L, PDK1, PDK3, PDK4, PDLIM4, PDLIM5, PDP2, PECR, PELI3, PELO, PER3, PEX1, PEX13, PGPEP1, PHC1, PHC3, PHF1, PHF13, PHF20L1, PHLDA1, PHLDB2, PHTF1, PI4K2B, PIAS2, PICALM, PIGV, PIK3CD, PIK3R3, PIMREG, PITPNA, PITPNC1, PITPNM1, PITRM1, PKD2, PKN2, PKN3, PKP3, PKP4, PLAU, PLAUR, PLCB3, PLCB4, PLCL1, PLCXD1, PLD1, PLEKHA8, PLEKHG2, PLOD2, PLPP2, PLPP5, PLRG1, PLXDC1, PLXNB1, PMS2, PNPLA8, POGLUT3, POLA1, POLR2B, PPAN, PPID, PPIF, PPL, PPP1R3E, PPP1R3F, PPP2R2B, PPP2R2C, PPP2R3A, PPP3CB, PPP4R3B, PRICKLE2, PRKACA, PRKAG2, PRKAR2B, PRKCA, PRKCH, PRKRIP1, PROCR, PRPSAP1, PRPSAP2, PRR7, PRRX1, PRSS16, PRSS23, PRSS27, PRSS35, PSD3, PSIP1, PSMD9, PSTPIP2, PTBP2, PTEN, PTGS2, PTHLH, PTN, PTPN3, PTPRE, PTPRM, PTRH1, PTX3, PWP1, RAB15, RAB1A, RAB20, RAB24, RAB27A, RAB27B, RAB2A, RAB33A, RAB39B, RAB3B, RAB3IP, RAB6A, RAB6B, RAB6C, RABEP1, RABEPK, RABGGTA, RABIF, RAD51C, RALGDS, RANBP17, RANBP2, RAP1GAP, RAPGEF1, RASGEF1A, RASGRP1, RASSF2, RAVER2, RBM12, RBM24, RBM25, RBP4, RBP7, RC3H1, RC3H2, RCBTB1, RDM1, REEP1, RELB, RELCH, RENBP, RETSAT, REV3L, RFK, RFLNB, RFX2, RGS10, RGS14, RGS3, RGS4, RGS7, RHBDL3, RHEBL1, RHOBTB3, RHOD, RHOT1, RIC8B, RIF1, RMC1, RMND5B, RNASET2, RNF157, RORA, RP2, RPL41, RPS6KA2, RPS6KA5, RRAS, RRM2, RSBN1, RTKN, RTL10, RTL5, RTN3, RTN4R, S100A3, SAMD14, SAMD8, SAT1, SATB2, SBF2, SBK1, SCARA3, SCARB2, SCARF2, SCIN, SCLY, SCN4B, SCOC, SCP2, SCRN1, SCRN3, SCUBE2, SCUBE3, SEC11C, SEC14L2, SEC22C, SEC24B, SEC24D, SELE, SEMA3C, SENP6, SERF1B, SERGEF, SERHL2, SERPINB1, SERPINB2, SERPINB8, SERPINB9, SERPINF1, SETX, SFRP1, SFXN2, SFXN3, SGTB, SH3BP4, SH3BP5, SHANK2, SHC4, SHE, SHMT1, SHPRH, SHTN1, SIX3, SLC13A4, SLC16A3, SLC16A7, SLC17A5, SLC18A2, SLC1A2, SLC1A3, SLC20A2, SLC25A11, SLC25A12, SLC25A16, SLC25A30, SLC25A40, SLC26A11, SLC27A3, SLC27A6, SLC2A13, SLC2A3, SLC30A1, SLC30A5, SLC35A3, SLC35D3, SLC37A1, SLC39A9, SLC4A11, SLC60A1, SLC67A1, SLCO3A1, SLCO4A1, SLFN12, SLFN5, SMC1A, SMC2, SMIM29, SMIM43, SMTNL2, SNRPG, SNX10, SNX14, SNX21, SORL1, SOX18, SOX30, SOX7, SP2, SPAG1, SPART, SPATA20, SPG7, SPINK2, SPOCK1, SPON1, SPP1, SPRY4, SRPK2, SRPRA, SRR, SRXN1, SSBP4, SSU72, ST3GAL5, STARD4, STAT4, STAT5B, STAU2, STC1, STIM1, STING1, STK17A, STK33, STK39, STK4, STMN3, STN1, STOX2, STRN, STX11, STX2, STXBP3, STYK1, STYX, SUB1, SULT1A1, SULT1C2, SUSD4, SV2A, SVIL, SYNGR3, SYNJ2, SYT11, SYT13, SYT16, SYT17, SYT9, SYTL5, TAC1, TAF15, TAF2, TAF9B, TAFA5, TAGLN3, TALDO1, TANC1, TANC2, TAP1, TAPT1, TBC1D14, TBC1D7, TBC1D8, TBX1, TBXA2R, TBXT, TCEAL3, TCEAL7, TCF12, TCF21, TCFL5, TCHH, TCIM, TENT5C, TESC, TFAP2C, TFCP2, TFDP1, TFPI2, TGFA, TGIF1, THBS1, THBS2, THSD4, TIAM2, TJP2, TLCD1, TLL2, TLN1, TLNRD1, TLX1, TM2D1, TM6SF1, TMBIM1, TMED5, TMEFF2, TMEM106B, TMEM107, TMEM129, TMEM130, TMEM14A, TMEM38B, TMEM43, TMEM64, TMEM65, TMEM68, TMF1, TMOD2, TMT1B, TMTC3, TMTC4, TNC, TNFAIP3, TNFRSF19, TNFRSF9, TNFSF15, TNIK, TNS1, TOMM34, TOMM40, TOMM40L, TOP2A, TOP2B, TOR1A, TOR3A, TP53I3, TPM1, TPM3, TRAF1, TRAF3, TRAF5, TRAM1L1, TRAPPC6B, TRIM2, TRIM47, TRIM55, TRIOBP, TRPC1, TSFM, TSLIG3C, TSPAN14, TSPAN2, TSPAN4, TTC23, TTC3, TTC9, TTLL1, TTN, TTYH2, TUBA1A, TUBA4A, TUBB, TUBB3, TUBB6, TUBG1, TUBG2, TULP3, TXNDC11, TXNL1, TXNRD1, TYMS, UAP1L1, UBE2B, UBE2E2, UBE2L6, UBE2Q1, UBE3C, UBE4B, UBQLN1, UBR2, UBTD2, UCKL1, UGT3A1, UHMK1, UHRF1, ULBP2, ULK2, ULK4, UNK, UPK1A, UQCRC2, URB1, USF3, USP12, USP15, USP25, USP34, USP36, USP48, UVRAG, VAMP1, VAMP2, VDR, VEZT, VPS36, VPS37A, VPS37D, VPS50, VRK1, VTI1A, WASF3, WDR17, WDR37, WDR44, WDR47, WDR54, WDSUB1, WIF1, WNT2B, WNT3, WNT4, WWC1, WWC3, XPR1, XYLB, YEATS4, YIF1B, YPEL3, ZBED1, ZBTB1, ZBTB25, ZC3H12A, ZCCHC10, ZCCHC12, ZDHHC1, ZDHHC11, ZDHHC13, ZDHHC20, ZDHHC21, ZFP28, ZFYVE28, ZIC1, ZNF101, ZNF235, ZNF25, ZNF254, ZNF365, ZNF395, ZNF423, ZNF468, ZNF483, ZNF487, ZNF488, ZNF493, ZNF528, ZNF540, ZNF557, ZNF568, ZNF587, ZNF621, ZNF654, ZNF664, ZNF711, ZNF789, ZSCAN16
